Paper: PMC12230462
Source: Rummagene, which extracts columns of genes from supplementary tables. Genes are given as human symbols even where the study used another organism, and not in the table's order.

Column: mmc1.docx-1-Atom_name
Genes (8): C4A, SUPT20H, C6, C9, C2, C5, C7, C3

Column: mmc1.docx-1-Atom_name_2
Genes (7): CCL2, PSMA4, PSMB1, GLOD4, TCN1, CCL8, PSMA3
